Paper: PMC6842318
Source: Rummagene, which extracts columns of genes from supplementary tables. Genes are given as human symbols even where the study used another organism, and not in the table's order.

Column: v1.xml-Table_2-Gene
Genes (55): CHRNE, EXT2, ATP13A2, COL6A1, ACADVL, SMOC2, SCARF2, SCN8A, NHLRC1, SLC37A2, PTPRQ, KRT71, SACK1G, ENAM, PLN, FAM20C, MKLN1, COL7A1, NAPEPLD, GJA9, ALPL, NECAP1, CLCN1, RAB3GAP1, KCNJ10, OLFML3, ATG4D, NSDHL, NME5, SGK3, EDA, MLPH, SLC45A2, ANLN, ADAMTS3, MFSD8, MFSD12, MC1R, TECPR2, COL11A2, CUBN, SLC19A3, GP9, COL1A2, SUV39H2, OCA2, ASPRV1, PPT1, ACP4, SIX6, COL5A1, ATP1B2, DIRAS1, CLN8, VLDLR
